Paper: PMC8971682
Gene lists read by software from the paper's tables and supplementary files (Rummagene). Names were converted to human gene symbols, whatever the organism studied; row order is not kept.

Column: mmc4.xlsx-Sheet1-Table_S3_Changes_in_plasma_cytokines_chemokines_in_Neu_and_miR-486_Neu_double_transgenic_mice_compared_to_FVB_N_and_miR-486_transgenic_mice; mmc4.xlsx-Sheet1-Unnamed_11; mmc4.xlsx-Sheet1-Unnamed_21; mmc4.xlsx-Sheet1-Unnamed_32
Caption: Document S4. Table S3
Genes (20): CCL2 CCL3 CCL4 CCL5 CXCL1 CXCL10 CXCL2 CXCL5 CXCL9 IL10 IL13 IL15 IL17A IL4 IL5 IL6 IL7 IL9 LIF VEGFA
